Paper: PMC7718906
Source: Rummagene, which extracts columns of genes from supplementary tables. Genes are given as human symbols even where the study used another organism, and not in the table's order.

Column: 41598_2020_77664_MOESM1_ESM.docx-1-Neurological_level_of_injury
Caption: to extract the EMG. When the long adaptive filter was used alone (Supplementary Fig. **S1**)  Supplementary information
Genes (6): C7 C4A C3 C5 C6 C2
